Paper: PMC2980805
Gene lists read by software from the paper's tables and supplementary files (Rummagene). Names were converted to human gene symbols, whatever the organism studied; row order is not kept.

Column: v1.xml-Table_3-Gene_symbol
Genes (23): CALM2 CALM3 CHUK EGR2 EGR3 GNAQ MYC NFATC1 NFATC2 NFKB1 NFKBIA PLCG1 PPP3CA PPP3CB PPP3CC PRKACB PRKAR1A PRKAR1B PRKAR2A PRKAR2B RELA VIP VIPR2
